Paper: PMC12764167 (part 1 of 4)
Source: Rummagene, which extracts columns of genes from supplementary tables. Genes are given as human symbols even where the study used another organism, and not in the table's order.

Column: 12944_2025_2797_MOESM2_ESM.xlsx-Table_S4-Unnamed_9
Genes (30): ANTXR2, CAMK1D, CPEB3, CWF19L1, DAGLA, DCC, DPH2, EMSY, ERBB3, FBXL17, FOXP1, HELZ, HMG20A, ICA1L, IL20RB, IQCF2, KPNA4, MANBA, MAU2, MPHOSPH9, NPEPPS, PCDH17, RAPGEF4, SORCS3, TCF12, TIE1, TMEM18, TRAF3, TSC22D2, USP4

Column: 12944_2025_2797_MOESM2_ESM.xlsx-Table_S5-Unnamed_9
Genes (24): BABAM2, BPTF, CACNA2D2, CPNE4, DCC, DOC2A, FURIN, HIC1, IQCF2, LRBA, NMT1, NXPH4, PKD1L3, PLCL2, PLK2, PRAM1, SLC12A5, SLC35C1, SOX5, SYF2, TMEM106B, TRAF3, ZCWPW1, ZNF639

Column: 12944_2025_2797_MOESM2_ESM.xlsx-Table_S7-Unnamed_9
Genes (79): ADCY2, AK5, ATG13, ATG7, BABAM2, BACH2, BMAL1, BNC2, BRD3OS, CACNA2D2, CADM2, CADPS, CHUK, COX19, CPS1, CREB1, CSMD1, CYP2R1, DOCK2, EML1, ETV5, FADS2, FHOD3, FNDC5, FURIN, GAP43, GAREM1, GDF15, GLI1, GNG7, HLF, INPP4B, INSYN1, KCNG2, KCTD13, KIT, MACROD1, MED24, MINDY2, MYO1A, NCOR2, NFIX, NT5DC1, NUCKS1, OSBPL2, PACS1, PBRM1, PCLO, PIGU, PLEKHO1, PNPLA8, PPIF, PTPN11, RGS17, RNF185, RPL37A, RTN4, SCRN1, SERGEF, SH3RF2, SLC4A1, SP8, SPATS2L, STARD9, STMND1, SYN2, SYNRG, TCF12, TENM4, TET2, THSD7A, TIAM2, TRANK1, XRCC6, ZDHHC2, ZFPM2, ZNF804A, ZNHIT3, ZSCAN2

Column: 12944_2025_2797_MOESM2_ESM.xlsx-Table_S8-Unnamed_9
Genes (55): ADARB1, AREL1, ASCC3, ASTN2, BCL6, BEND4, BMERB1, CAMK1D, CAMKK2, CCDC73, CDH18, COG5, CPN1, CPNE8, DAGLA, DCC, DENND1A, DPT, ERC2, EXT1, FAM120A, FBXL17, FURIN, GABRA1, GNAO1, GRIA1, GRM8, HIVEP2, INSL4, KIF2A, MAML3, MED24, MTCH2, NCOA5, NEGR1, NR3C1, NUCKS1, PCLO, PPARG, PROK2, RABEPK, RARB, RBMS1, SCYL1, SERGEF, SGCZ, SORCS3, SSRP1, STK24, TAL1, TMEM106B, TRAF3, TRHDE, TTC28, ZNF423

Column: 12944_2025_2797_MOESM2_ESM.xlsx-Table_S9-Unnamed_9
Genes (139): ADAM10, AFF1, AKT3, ANKFY1, ATOSA, ATP2A2, BACH2, BARHL2, BCL7C, C12orf42, C3orf70, CACNA1C, CADPS, CAMKK2, CCDC39, CERT1, CNIH4, CNOT1, CNTN2, CPNE2, CREB1, CSGALNACT1, CXXC4, DAB1, DCC, DDX56, DHX15, DLG2, DNAJC11, DNMT3A, DOCK1, DPEP1, DPYD, EDEM2, EFNA5, EPHX2, ERBB4, ETV5, FAM120A, FOXO3, FOXP1, FRMD5, FTCDNL1, FURIN, GALNT2, GATAD2B, GID4, GRM3, GTF2A1, HCN4, HYKK, IFT57, IL17REL, INPP4B, KANSL1, KCNG2, KCTD16, LIMA1, LPL, LRCH1, LRP4, LY6H, MACF1, MAP2K5, MARCKS, MFAP3, MLF2, MPHOSPH9, MSL2, MTFP1, MYCL, NCKIPSD, NCOR2, NEUROD2, NFIX, NRP1, NRXN1, NUCB2, OTUD7B, P2RX3, PBRM1, PBX3, PBX4, PCDH7, PCGF3, PCLO, PCNX1, PDE4D, PGM2L1, PLCL2, PLK2, PMFBP1, PPP1R26, PPP2R2B, PPP3CA, PRMT7, PROX2, PRR12, PSME4, RANGAP1, RASA3, RBMS3, RIMS1, RIPOR2, SDK1, SECISBP2L, SIPA1, SLAIN1, SLC39A8, SLC6A9, SLC9B2, SMG6, SOX5, SP1, SPHKAP, STAT5B, STRN, TAOK2, TBC1D13, TGM5, THRB, TLE4, TNFAIP8, TRAF3, TRANK1, TRIP6, TSPAN16, TXNRD1, UBE2Z, UBE3B, UHRF1, UNC79, YTHDF2, ZDHHC2, ZFHX3, ZNF385B, ZNHIT3, ZSCAN2, ZSWIM6

Column: 12944_2025_2797_MOESM2_ESM.xlsx-Table_S10-Unnamed_5
Genes (12): CREB1, DCC, FAM120A, FURIN, IQCF2, KCNG2, NCOR2, PBRM1, SORCS3, ZDHHC2, ZNHIT3, ZSCAN2

Column: 12944_2025_2797_MOESM2_ESM.xlsx-Table_S18-Unnamed_13
Genes (56): AMN, ANTXR2, ARTN, B4GALT2, CAMK1D, CAMKV, CDK2AP1, CHUK, CPEB3, CWF19L1, DAGLA, DCC, DPH2, EMSY, ERBB3, ERLIN1, FBXL17, FOXP1, HELZ, HMG20A, ICA1L, IKZF4, IL20RB, IPO13, IQCF2, KMT5A, KPNA4, LRRFIP2, MANBA, MAU2, MLH1, MON1A, MPHOSPH9, MST1R, MTRFR, NBEAL1, NPEPPS, PCDH17, PITPNM2, RAB5B, RAPGEF4, RILPL2, RPS26, SBNO1, SLC6A9, SORCS3, ST3GAL3, SUGP1, SUOX, TCF12, TIE1, TMEM18, TRAF3, TSC22D2, USP4, ZNF652

Column: 12944_2025_2797_MOESM2_ESM.xlsx-Table_S19-Unnamed_13
Genes (44): AMN, BABAM2, BPTF, C17orf58, CACNA2D2, CCDC92, CPNE4, DCC, DOC2A, FURIN, GLT8D1, GNL3, HIC1, HNRNPM, IQCF2, ITIH1, KPNA2, LRBA, MOGAT2, NCOA5, NEK4, NMT1, NT5DC2, NXPH4, PBRM1, PKD1L3, PLCL2, PLK2, PRAM1, SLC12A5, SLC35C1, SMG6, SOX5, STAB1, SYF2, TAOK2, TMEM106B, TMEM219, TRAF3, UVRAG, VSTM2A, ZCWPW1, ZNF639, ZNF652

Column: 12944_2025_2797_MOESM2_ESM.xlsx-Table_S21-Unnamed_13
Genes (132): ADCY2, AK5, AMBRA1, ANP32E, APOB, APOC3, ARHGAP1, ATG13, ATG7, BABAM2, BACH2, BLOC1S2, BMAL1, BNC2, BRD3, BRD3OS, CACNA2D2, CADM2, CADPS, CDAN1, CHUK, COX19, CPD, CPS1, CREB1, CSF3, CSMD1, CWF19L1, CYP2R1, DIRAS1, DOCK2, EIF2B5, EML1, ERLIN1, ETV5, FADS2, FERMT3, FES, FHOD3, FKBP2, FNDC5, FURIN, GAL3ST3, GAP43, GAREM1, GDF15, GLI1, GLT8D1, GNG7, GNL3, GOSR1, HLF, INPP4B, INSYN1, ITIH1, ITIH3, ITIH4, KCNG2, KCTD13, KIT, LIMK2, MACROD1, MDK, MED24, METTL21A, MINDY2, MRPS33, MYO19, MYO1A, NCOR2, NEK4, NEMP1, NFIX, NT5DC1, NT5DC2, NUCKS1, OSBPL2, OTUD7B, PACS1, PATZ1, PBRM1, PCLO, PDE3B, PGPEP1, PIGU, PIK3IP1, PKD2L1, PLA2G3, PLEKHO1, PNPLA8, PPIF, PSMD3, PTPN11, RGS17, RNF185, RPL37A, RTN4, SCRN1, SERGEF, SF3B2, SH3RF2, SLC4A1, SP8, SPATS2L, STAB1, STARD9, STMND1, SYN2, SYNRG, TCF12, TENM4, TET2, TFB1M, THRA, THSD7A, TIAM2, TMEM219, TMEM258, TRANK1, TRPT1, TTBK2, UBTF, VIPR1, VPS45, XRCC6, ZDHHC2, ZFPM2, ZNF280D, ZNF804A, ZNHIT3, ZSCAN2, ZZZ3

Column: 12944_2025_2797_MOESM2_ESM.xlsx-Table_S22-Unnamed_13
Genes (95): ADARB1, AGBL2, AMN, AREL1, ARSG, ASCC3, ASTN2, BCL6, BEND4, BMERB1, C1QTNF4, CAMK1D, CAMKK2, CCDC73, CDH18, CELF1, CHMP3, CNOT12, COG5, CPN1, CPNE8, DAGLA, DCC, DENND1A, DLST, DPT, ERC2, EXT1, FAM120A, FAM120AOS, FBXL17, FBXL22, FCF1, FNBP4, FURIN, GABRA1, GNAO1, GPR27, GRIA1, GRM8, HERC1, HIVEP2, INPP4B, INSL4, KDM3A, KIF2A, LTBP3, MAML3, MED24, MTCH2, NCOA2, NCOA5, NDUFS3, NEGR1, NR3C1, NUCKS1, NUP160, NYAP2, PCLO, PCNP, PHF2, PPARG, PPP6C, PROK2, PROX2, PSMC3, RABEPK, RAPSN, RARB, RBMS1, RPS6KL1, RSRC1, SAMD8, SCAI, SCYL1, SEMA3G, SERGEF, SGCZ, SLC39A13, SLC41A1, SORCS3, SPI1, SSRP1, STIL, STK24, TAL1, THRA, TMEM106B, TRAF3, TRHDE, TRMT10C, TTC28, USP3, YLPM1, ZNF423

Column: 12944_2025_2797_MOESM2_ESM.xlsx-Table_S23-Unnamed_13
Genes (278): ABCB9, ACHE, ADAM10, AFF1, AKT3, ALDOA, AMBRA1, AMN, ANKDD1B, ANKFY1, ANKRD45, ANP32E, AP3B2, APH1A, ARFGAP2, ARL14EP, ARL17B, ATG13, ATOSA, ATP2A2, ATPAF2, ATXN7, BABAM2, BACH2, BANK1, BARHL2, BCL7C, C12orf42, C15orf61, C1orf54, C2orf69, C3orf70, CACNA1C, CADPS, CALCOCO2, CAMKK2, CCDC39, CCDC92, CDC16, CDK10, CDK2AP1, CERT1, CHMP1A, CILP2, CKAP5, CNIH4, CNOT1, CNTN2, CPD, CPEB1, CPNE2, CPNE8, CREB1, CRHR1, CSGALNACT1, CSTPP1, CXXC4, DAB1, DARS2, DCC, DDB2, DDX56, DGKZ, DHODH, DHX15, DLG2, DLST, DNAH10, DNAJC11, DNMT3A, DOC2A, DOCK1, DPEP1, DPYD, DRC3, DRG2, DSTYK, EDEM2, EEF1A2, EFNA5, ENDOG, EPHX2, ERBB4, ETV5, F2, FAM114A2, FAM120A, FAM120AOS, FES, FOXN2, FOXO3, FOXP1, FRMD5, FSHB, FTCDNL1, FURIN, GALNT2, GATAD2A, GATAD2B, GDPD3, GID4, GIP, GLT8D1, GNL3, GOSR1, GRM3, GTF2A1, HCN4, HEATR5B, HSD17B4, HYKK, IFT57, IL17REL, INO80E, INPP4B, IREB2, ITIH1, ITIH3, ITIH4, KANSL1, KAT5, KCNG2, KCTD10, KCTD13, KCTD16, KLHL20, KMT5A, LIMA1, LPL, LRCH1, LRP4, LRRC8A, LY6H, MACF1, MAP2K5, MAPT, MARCKS, METTL15, METTL21A, MFAP3, MINDY2, MLF2, MMAB, MPHOSPH9, MRPS33, MSL2, MTFP1, MTRFR, MVK, MYCL, MYO15A, MYO19, NCKIPSD, NCOR2, NEK4, NEUROD2, NFIB, NFIX, NOSIP, NRP1, NRXN1, NSF, NT5DC2, NUCB2, OGDH, OTUD7B, P2RX3, P2RX4, PACSIN3, PBRM1, PBX3, PBX4, PCDH17, PCDH7, PCGF3, PCLO, PCNX1, PDE4D, PGM2L1, PHF2, PITPNB, PITPNM2, PJA2, PLA2G15, PLCL2, PLEKHM1, PLEKHO1, PLK2, PMFBP1, PNMT, POC5, POLK, PPP1R21, PPP1R26, PPP2R2B, PPP3CA, PRMT7, PROX2, PRR12, PRRG2, PSMD6, PSME4, RABGAP1L, RAI1, RANGAP1, RASA3, RBBP5, RBMS3, RC3H1, RELA, REV3L, RILPL2, RIMS1, RIPOR2, SBNO1, SDK1, SECISBP2L, SERPINC1, SETD6, SIPA1, SLAIN1, SLC12A9, SLC39A8, SLC6A9, SLC9B2, SMG6, SMPD3, SNX29, SOX5, SP1, SPATA33, SPHKAP, SREBF1, SRRT, ST3GAL3, STAB1, STARD3, STAT5B, STON2, STRN, TAOK2, TBC1D13, TGM5, TGM7, THAP3, THRB, TLCD3B, TLE4, TMED4, TMEM178B, TMEM219, TNFAIP8, TOM1L2, TRAF3, TRANK1, TRIP6, TSPAN16, TTC28, TXNL4B, TXNRD1, UBE2Z, UBE3B, UBR3, UFM1, UHRF1, UNC79, VPS45, WNT3, YTHDF2, ZBTB37, ZC3H7B, ZDHHC2, ZFHX3, ZNF385B, ZNF408, ZNHIT3, ZSCAN2, ZSWIM6

Column: 12944_2025_2797_MOESM2_ESM.xlsx-Table_S24-Genes_mapped_to_candidate_SNPs_within_loci_conjunctionally_associated_with_ADHD_and_HDL-C
Genes (387): ABCB9, ACP1, ADARB1, ALKAL2, ALS2, AMIGO3, AMN, AMT, ANKRD1, ANKRD9, ANTXR2, APEH, APOF, ARIH2, ARL6IP4, ARMC6, ARMH1, ARTN, ATP13A1, ATP23, ATP5F1B, ATP6V0A2, ATP6V0B, ATRIP, AVIL, B3GALNT1, B3GNT4, B4GALT2, BANK1, BAZ2A, BDH2, BDNF, BLOC1S1, BLOC1S2, BMP3, BMPR2, BORCS8, BSCL2, BSN, BTAF1, C1orf210, C3orf62, CACNA2D2, CACNG1, CACNG4, CAMK1D, CAMKV, CAMP, CARF, CCDC24, CCDC30, CCDC51, CCDC62, CCDC71, CCDC92, CCNB2, CD63, CDC123, CDC20, CDC25A, CDC42BPB, CDCA7, CDHR4, CDK15, CDK2, CDK2AP1, CELSR3, CENPE, CERS1, CFAP299, CFAP57, CHUK, CILP2, CIMIP7, CIRSR, CISD2, CKB, CLIP1, CNPY2, COL7A1, COMMD2, COX15, CPEB3, CPSF7, CS, CSKMT, CWF19L1, CYB561A3, CYB561D2, CYP20A1, DAG1, DAGLA, DALRD3, DCC, DDX55, DENR, DGKA, DIABLO, DNAJC14, DPH2, EBNA1BP2, EEF1AKMT3, EFCAB13, EIF2A, EIF2B1, EIF4E3, EIF5, ELOVL1, EMSY, EPM2AIP1, ERBB3, ERLIN1, ERMAP, ESYT1, ETFA, FADS1, FADS2, FADS3, FAM117B, FBXL17, FBXW12, FEN1, FOXJ3, FOXP1, GATAD2A, GCOM1, GDF1, GDF11, GLYCTK, GMIP, GMPPB, GNAI2, GNAT1, GNGT2, GOLGA4, GPX1, GRM2, GTF2H3, GVQW3, HAPLN4, HELZ, HEMK1, HIF1AN, HIP1R, HMG20A, HOXB2, HSD17B6, HSP90AA1, HYAL1, HYAL2, HYAL3, HYI, ICA1L, IFRD2, IFT80, IHO1, IKZF4, IL20RB, IL23A, IMPDH2, INKA1, INTS5, IP6K2, IPO13, IQCF2, IQCF3, IQCF5, ISL2, ITGA7, ITGA9, KAZALD1, KCNN1, KDM2B, KDM4A, KIAA0825, KIF11, KIF18A, KIF27, KIF2C, KLHDC8B, KMT5A, KNTC1, KPNA4, LAMB2, LBHD1, LIN7C, LINGO1, LPAR2, LRRC32, LRRFIP2, LSMEM2, LZTS2, MANBA, MAP3K20, MAP4, MAPKAPK3, MARCHF5, MARK3, MARS1, MAU2, MED8, METTL15, MIP, MLH1, MLXIP, MNS1, MON1A, MPHOSPH9, MPL, MSL2, MST1, MST1R, MTA2, MTRFR, MYL6, MYL6B, MYO7A, MYRF, MYZAP, NAA80, NACA, NBEAL1, NCAN, NCK1, NCKIPSD, NDUFA13, NDUFAF3, NDUFB8, NEMP1, NFKB1, NICN1, NME6, NOP58, NPEPPS, NPRL2, NR2C2AP, NUDT5, OGFOD2, OLA1, ORMDL2, P4HTM, PA2G4, PCCB, PCDH17, PDK1, PDZD7, PEAK1, PFKFB4, PFN2, PHOSPHO1, PITPNC1, PITPNM2, PKD2L1, PLXNB1, PMEL, PNPO, POLR2M, PPCS, PPM1L, PPM1M, PPP1R3C, PPP2R3A, PRDM8, PRIM1, PRKAR2A, PSTPIP1, PTGES3, PTPN23, PTPRF, PXDN, PYM1, QARS1, QNG1, QRICH1, RAB3IL1, RAB5B, RAPGEF4, RASSF1, RBM5, RBM6, RBMS2, RCN2, RCOR1, RDH5, RFXANK, RHOA, RILPL1, RILPL2, RMI1, RNF123, RNF13, RNF41, RPL41, RPS26, RSRC2, SARNP, SBNO1, SCAPER, SCD, SCGB1D4, SCRN3, SDHAF2, SEC31B, SEC61A2, SELENOT, SEMA3F, SEMA3G, SERP1, SH3YL1, SHISA5, SLC25A20, SLC26A6, SLC2A1, SLC35G2, SLC6A9, SLC9B1, SLC9B2, SLF1, SMARCC2, SMC4, SNRNP35, SORCS3, SP9, SPINK8, SPRYD4, ST3GAL3, STAG1, STAT2, SUGP1, SUGP2, SUOX, SVBP, SYT7, SZT2, TBKBP1, TCF12, TCTA, TCTN2, TIE1, TM6SF2, TMA7, TMED2, TMEM109, TMEM115, TMEM125, TMEM132A, TMEM138, TMEM216, TMEM258, TMEM53, TMEM89, TNKS2, TRAF3, TRAIP, TRANK1, TREX1, TRIM59, TSC22D2, TSFM, TSPAN3, TSSK6, TUSC2, UBA7, UBE2D3, UCN2, UPF2, UQCC3, UQCRC1, USP19, USP4, VPS33A, VPS37B, VRK1, WDR12, WDR6, WWTR1, YJEFN3, ZC3H10, ZCCHC8, ZMYND10, ZMYND12, ZNF14, ZNF280D, ZNF589, ZNF652, ZNF664, ZNF691

Column: 12944_2025_2797_MOESM2_ESM.xlsx-Table_S24-Unnamed_1
Genes (385): ABCB9, ACP1, ADARB1, ALKAL2, ALS2, AMIGO3, AMN, AMT, ANKRD1, ANKRD9, ANTXR2, APEH, APOF, ARIH2, ARL6IP4, ARMC6, ARMH1, ARTN, ATP13A1, ATP23, ATP5F1B, ATP6V0A2, ATP6V0B, ATRIP, AVIL, B3GALNT1, B3GNT4, B4GALT2, BANK1, BAZ2A, BDH2, BDNF, BLOC1S1, BLOC1S2, BMP3, BMPR2, BORCS8, BORCS8-MEF2B, BSCL2, BSN, BTAF1, C1orf210, C3orf62, CACNA2D2, CACNG1, CACNG4, CAMK1D, CAMKV, CAMP, CARF, CCDC24, CCDC30, CCDC51, CCDC62, CCDC71, CCDC92, CCNB2, CD63, CDC123, CDC20, CDC25A, CDC42BPB, CDCA7, CDHR4, CDK15, CDK2, CDK2AP1, CELSR3, CENPE, CERS1, CFAP299, CFAP57, CHUK, CILP2, CIMIP7, CISD2, CKB, CLIP1, CNPY2, COL7A1, COMMD2, COX15, CPEB3, CPSF7, CS, CSKMT, CWF19L1, CYB561A3, CYB561D2, CYP20A1, DAG1, DAGLA, DALRD3, DCC, DDX55, DENR, DGKA, DIABLO, DNAJC14, DPH2, EBNA1BP2, EEF1AKMT3, EFCAB13, EIF2A, EIF2B1, EIF4E3, EIF5, ELOVL1, EMSY, EPM2AIP1, ERBB3, ERLIN1, ERMAP, ESYT1, ETFA, FADS1, FADS2, FADS3, FAM117B, FBXL17, FBXW12, FEN1, FOXJ3, FOXP1, GATAD2A, GCOM1, GDF1, GDF11, GLYCTK, GMIP, GMPPB, GNAI2, GNAT1, GNGT2, GOLGA4, GPX1, GRM2, GTF2H3, HAPLN4, HELZ, HEMK1, HIF1AN, HIP1R, HMG20A, HOXB2, HSD17B6, HSP90AA1, HYAL1, HYAL2, HYAL3, HYI, ICA1L, IFRD2, IFT80, IHO1, IKZF4, IL20RB, IL23A, IMPDH2, INKA1, INTS5, IP6K2, IPO13, IQCF2, IQCF3, IQCF5, ISL2, ITGA7, ITGA9, KAZALD1, KCNN1, KDM2B, KDM4A, KIAA0825, KIF11, KIF18A, KIF27, KIF2C, KLHDC8B, KMT5A, KNTC1, KPNA4, LAMB2, LIN7C, LINGO1, LPAR2, LRRC32, LRRFIP2, LSMEM2, LZTS2, MANBA, MAP3K20, MAP4, MAPKAPK3, MARCHF5, MARK3, MAU2, MED8, MEF2B, METTL15, MIP, MLH1, MLXIP, MNS1, MON1A, MPHOSPH9, MPL, MSL2, MST1, MST1R, MTA2, MTRFR, MYL6, MYL6B, MYO7A, MYRF, MYZAP, NACA, NBEAL1, NCAN, NCK1, NCKIPSD, NDUFA13, NDUFAF3, NDUFB8, NEMP1, NFKB1, NICN1, NME6, NOP58, NPEPPS, NPRL2, NR2C2AP, NUDT5, OGFOD2, OLA1, ORAI1, ORMDL2, P4HTM, PA2G4, PCCB, PCDH17, PDK1, PDZD7, PEAK1, PFKFB4, PFN2, PHOSPHO1, PITPNC1, PITPNM2, PKD2L1, PLXNB1, PMEL, PNPO, POLR2M, PPCS, PPM1L, PPM1M, PPP1R3C, PPP2R3A, PRDM8, PRIM1, PRKAR2A, PSTPIP1, PTGES3, PTPN23, PTPRF, PXDN, PYM1, QNG1, QRICH1, RAB3IL1, RAB5B, RAPGEF4, RASSF1, RBM5, RBM6, RBMS2, RCN2, RCOR1, RDH5, RFLNA, RFXANK, RHOA, RILPL1, RILPL2, RMI1, RNF123, RNF13, RNF41, RPL41, RPS26, RSRC2, SARNP, SBNO1, SCAPER, SCD, SCGB1D4, SCRN3, SDHAF2, SEC31B, SEC61A2, SELENOT, SEMA3F, SEMA3G, SERP1, SH3YL1, SHISA5, SLC25A20, SLC26A6, SLC2A1, SLC35G2, SLC6A9, SLC9B1, SLC9B2, SLF1, SMARCC2, SMC4, SNRNP35, SORCS3, SP9, SPINK8, SPRYD4, ST3GAL3, STAG1, STAT2, SUGP1, SUGP2, SUOX, SVBP, SYT7, SZT2, TBKBP1, TCF12, TCTA, TCTN2, TIE1, TM6SF2, TMA7, TMED2, TMEM109, TMEM115, TMEM125, TMEM132A, TMEM138, TMEM216, TMEM258, TMEM53, TMEM89, TNKS2, TRAF3, TRAIP, TRANK1, TREX1, TRIM59, TSC22D2, TSFM, TSPAN3, TSSK6, TUSC2, UBA7, UBE2D3, UCN2, UPF2, UQCC3, UQCRC1, USP19, USP4, VPS33A, VPS37B, VRK1, WDR12, WDR6, WWTR1, YJEFN3, ZC3H10, ZCCHC8, ZMYND10, ZMYND12, ZNF14, ZNF280D, ZNF589, ZNF652, ZNF664, ZNF691

Column: 12944_2025_2797_MOESM2_ESM.xlsx-Table_S24-Unnamed_8
Genes (384): ABCB9, ACP1, ADARB1, ALKAL2, ALS2, AMIGO3, AMN, AMT, ANKRD1, ANKRD9, ANTXR2, APEH, APOF, ARIH2, ARL6IP4, ARMC6, ARMH1, ARTN, ATP13A1, ATP23, ATP5F1B, ATP6V0A2, ATP6V0B, ATRIP, AVIL, B3GALNT1, B3GNT4, B4GALT2, BANK1, BAZ2A, BDH2, BDNF, BLOC1S1, BLOC1S2, BMP3, BMPR2, BORCS8, BORCS8-MEF2B, BSCL2, BSN, BTAF1, C1orf210, C3orf62, CACNA2D2, CACNG1, CACNG4, CAMK1D, CAMKV, CAMP, CARF, CCDC24, CCDC30, CCDC51, CCDC62, CCDC71, CCDC92, CCNB2, CD63, CDC123, CDC20, CDC25A, CDC42BPB, CDCA7, CDHR4, CDK15, CDK2, CDK2AP1, CELSR3, CENPE, CERS1, CFAP299, CFAP57, CHUK, CILP2, CIMIP7, CISD2, CKB, CLIP1, CNPY2, COL7A1, COMMD2, COX15, CPEB3, CPSF7, CS, CSKMT, CWF19L1, CYB561A3, CYB561D2, CYP20A1, DAG1, DAGLA, DALRD3, DCC, DDX55, DENR, DGKA, DIABLO, DNAJC14, DPH2, EBNA1BP2, EEF1AKMT3, EFCAB13, EIF2A, EIF2B1, EIF4E3, EIF5, ELOVL1, EMSY, EPM2AIP1, ERBB3, ERLIN1, ERMAP, ESYT1, ETFA, FADS1, FADS2, FADS3, FAM117B, FBXL17, FBXW12, FEN1, FNDC3A, FOXJ3, FOXP1, GATAD2A, GCOM1, GDF1, GDF11, GLYCTK, GMIP, GMPPB, GNAI2, GNAT1, GNGT2, GOLGA4, GPX1, GRM2, GTF2H3, HAPLN4, HELZ, HEMK1, HIF1AN, HIP1R, HMG20A, HOXB2, HSD17B6, HSP90AA1, HYAL1, HYAL2, HYAL3, HYI, ICA1L, IFRD2, IFT80, IHO1, IKZF4, IL20RB, IL23A, IMPDH2, INKA1, INTS5, IP6K2, IPO13, IQCF2, IQCF3, IQCF5, ISL2, ITGA7, ITGA9, KAZALD1, KCNN1, KDM2B, KDM4A, KIAA0825, KIF11, KIF18A, KIF27, KIF2C, KLHDC8B, KMT5A, KNTC1, KPNA4, LAMB2, LIN7C, LINGO1, LPAR2, LRRC32, LRRFIP2, LSMEM2, LZTS2, MANBA, MAP4, MAPKAPK3, MARCHF5, MARK3, MAU2, MED8, MEF2B, METTL15, MIP, MLH1, MLXIP, MNS1, MON1A, MPHOSPH9, MPL, MSL2, MST1, MST1R, MTA2, MTRFR, MYL6, MYL6B, MYO7A, MYRF, MYZAP, NACA, NBEAL1, NCAN, NCK1, NCKIPSD, NDUFA13, NDUFAF3, NDUFB8, NEMP1, NFKB1, NICN1, NME6, NOP58, NPEPPS, NPRL2, NR2C2AP, NUDT5, OGFOD2, OLA1, ORAI1, ORMDL2, P4HTM, PA2G4, PCCB, PCDH17, PDK1, PDZD7, PEAK1, PFKFB4, PFN2, PHOSPHO1, PITPNC1, PITPNM2, PKD2L1, PLXNB1, PMEL, PNPO, POLR2M, PPCS, PPM1L, PPM1M, PPP1R3C, PPP2R3A, PRDM8, PRIM1, PRKAR2A, PSTPIP1, PTGES3, PTPN23, PTPRF, PXDN, PYM1, QNG1, QRICH1, RAB3IL1, RAB5B, RAPGEF4, RASSF1, RBM5, RBM6, RBMS2, RCN2, RCOR1, RDH5, RFLNA, RFXANK, RHOA, RILPL1, RILPL2, RMI1, RNF123, RNF13, RNF41, RPL41, RPS26, RSRC2, SARNP, SBNO1, SCAPER, SCD, SCGB1D4, SCRN3, SDHAF2, SEC31B, SEC61A2, SEMA3F, SEMA3G, SERP1, SH3YL1, SHISA5, SLC25A20, SLC26A6, SLC2A1, SLC35G2, SLC6A9, SLC9B1, SLC9B2, SLF1, SMARCC2, SMC4, SNRNP35, SORCS3, SP9, SPINK8, SPRYD4, ST3GAL3, STAG1, STAT2, SUGP1, SUGP2, SUOX, SVBP, SYT7, SZT2, TBKBP1, TCF12, TCTA, TCTN2, TIE1, TM6SF2, TMA7, TMED2, TMEM109, TMEM115, TMEM125, TMEM132A, TMEM138, TMEM216, TMEM258, TMEM53, TMEM89, TNKS2, TRAF3, TRAIP, TRANK1, TREX1, TRIM59, TSC22D2, TSFM, TSPAN3, TSSK6, TUSC2, UBA7, UBE2D3, UCN2, UPF2, UQCC3, UQCRC1, USP19, USP4, VPS33A, VPS37B, VRK1, WDR12, WDR6, WWTR1, YJEFN3, ZC3H10, ZCCHC8, ZMYND10, ZMYND12, ZNF14, ZNF280D, ZNF589, ZNF652, ZNF664, ZNF691

Column: 12944_2025_2797_MOESM2_ESM.xlsx-Table_S25-Genes_mapped_to_candidate_SNPs_within_loci_conjunctionally_associated_with_ANX_and_HDL-C
Genes (355): ABHD14B, ACHE, ACP3, ADAMTS10, AGFG2, ALAS1, ALDOA, AMN, AMT, AP1G1, AP4M1, APEH, APOF, ARHGAP9, ARSG, ASPHD1, ATP2A1, ATP5F1B, ATP6V0A2, ATXN1L, ATXN2L, AZGP1, B4GALNT1, BABAM2, BAP1, BAZ2A, BCL7C, BEGAIN, BMERB1, BOLA2, BOLA2B, BPTF, C17orf58, C3orf18, CACNA2D2, CCDC92, CD2BP2, CD40, CDC42BPB, CDHR4, CDIPT, CENPW, CERS4, CFAP119, CISH, CMTR2, CNKSR1, CNPY4, COG4, COPS6, CORO1A, COXFA4L2, CPNE4, CPSF4, CRY2, CS, CTF1, CTSA, CTXN1, CYB561D2, DCAKD, DCC, DCLK2, DCTPP1, DGAT2, DGKA, DLK1, DNAH1, DNAH10, DNAJC13, DNTTIP1, DOC2A, DOCK3, DPH1, EIF2B1, EIF5, ELAVL1, ELMO2, EPHB4, ESYT1, FAM110D, FBRS, FBXL19, FES, FHIP1A, FIMP1, FURIN, GAL3ST4, GAPT, GDPD3, GIGYF1, GLI1, GLT8D1, GLYCTK, GNAI2, GNAT1, GNB2, GNB4, GNGT2, GNL3, GPC2, GPN1, GRM2, HDDC3, HEMK1, HEXIM2, HIC1, HIGD1B, HIRIP3, HNRNPM, HOXB2, HP, HPR, HSD17B6, HSD3B7, HYAL1, HYAL2, HYAL3, IFRD2, INHBE, INKA1, INO80E, IQCF1, IQCF2, IQCF3, IQCF5, IST1, ITGAL, ITIH1, ITIH3, ITIH4, KANK3, KCTD13, KHK, KIF22, KMT5A, KPNA2, KRTCAP3, LAMTOR4, LDLRAP1, LHCGR, LRBA, LRCH4, LRP1, MAB21L2, MACO1, MAN2A2, MANF, MAP2K7, MAPK3, MAPKAPK3, MARCHF2, MARS1, MARVELD3, MAZ, MFN1, MMP9, MOGAT2, MOSPD3, MPHOSPH9, MPV17L, MRPL33, MRPL47, MST1R, MTFR1L, MTRFR, MUSTN1, MVP, MYL11, MYO1F, NAA80, NAB2, NACA, NAT16, NCOA5, NCOR2, NDE1, NDUFA7, NDUFB5, NEK4, NEMP1, NEURL2, NFATC2IP, NICN1, NISCH, NMT1, NOMO1, NPIPA1, NPIPA5, NPIPB11, NPIPB12, NPRL2, NR3C2, NRBP1, NT5DC2, NUPR1, NXPH3, NXPH4, NYAP1, OGFOD2, PBRM1, PCIF1, PCOLCE, PEX5L, PHF7, PHKG2, PHLPP2, PHOSPHO1, PIK3CA, PILRA, PILRB, PIP4K2C, PLCL2, PLK2, PLTP, PMFBP1, POC1A, POP7, PPM1G, PPM1M, PPP1R35, PPP4C, PRAM1, PRIM1, PRR14, PRR36, PRRT2, PVRIG, PYM1, QPRT, RAB11B, RAD54L2, RASSF1, RBM6, RCCD1, RCOR1, RFT1, RHCE, RHD, RNF40, RPA1, RPL41, RPS28, RPS3A, RRN3, RSRP1, RTN4RL1, SELENON, SEMA3G, SEPHS2, SEPTIN1, SERPINE1, SERPINF1, SERPINH1, SEZ6L2, SF3B3, SFMBT1, SGSM2, SHMT2, SLC12A5, SLC25A29, SLC25A47, SLC35C1, SLC39A5, SLC4A1AP, SLX1A, SMG6, SNX17, SOX5, SPACDR, SPATA25, SPCS1, SPN, SPNS1, SPOP, SRCAP, SRR, SRRM1, STAB1, STAC3, STAG3, STAT2, STAT6, STIMATE, STIMATE-MUSTN1, STON1-GTF2A1L, SULT1A3, SYF2, TAC3, TAF6, TAOK2, TBC1D10B, TBX6, TCTN2, TEX264, TFR2, TLCD3B, TMEM106B, TMEM115, TMEM219, TMEM50A, TNNC1, TNNC2, TP53RK, TPBGL, TRAF3, TRAPPC14, TRIM4, TRIP6, TSC22D4, TSPAN31, TSR1, TTC14, TUSC2, TWF2, UBA7, UBC, UBE2C, UFSP1, UQCC5, USP13, UVRAG, VSTM2A, WARS1, WDR25, WDR82, WNT11, XPO6, YPEL3, ZBTB39, ZC3H10, ZCWPW1, ZG16, ZKSCAN1, ZKSCAN5, ZMAT3, ZMYND10, ZNF19, ZNF23, ZNF3, ZNF414, ZNF48, ZNF629, ZNF639, ZNF646, ZNF652, ZNF664, ZNF668, ZNF688, ZNF689, ZNF768, ZNF771, ZNF785, ZNF821, ZSWIM1

Column: 12944_2025_2797_MOESM2_ESM.xlsx-Table_S25-Unnamed_1
Genes (354): ABHD14B, ACHE, ACP3, ADAMTS10, AGFG2, ALAS1, ALDOA, AMN, AMT, AP1G1, AP4M1, APEH, APOF, ARHGAP9, ARSG, ASPHD1, ATP2A1, ATP5F1B, ATP6V0A2, ATXN1L, ATXN2L, AZGP1, B4GALNT1, BABAM2, BAP1, BAZ2A, BCL7C, BEGAIN, BMERB1, BOLA2, BOLA2B, BPTF, C17orf58, C3orf18, CACNA2D2, CCDC92, CD2BP2, CD40, CDC42BPB, CDHR4, CDIPT, CENPW, CERS4, CFAP119, CISH, CMTR2, CNKSR1, CNPY4, COG4, COPS6, CORO1A, COXFA4L2, CPNE4, CPSF4, CRY2, CS, CTF1, CTSA, CTXN1, CYB561D2, DCAKD, DCC, DCLK2, DCTPP1, DGAT2, DGKA, DLK1, DNAH1, DNAH10, DNAJC13, DNTTIP1, DOC2A, DOCK3, DPH1, EIF2B1, EIF5, ELAVL1, ELMO2, EPHB4, ESYT1, FAM110D, FBRS, FBXL19, FES, FHIP1A, FIMP1, FURIN, GAL3ST4, GAPT, GDPD3, GIGYF1, GLI1, GLT8D1, GLYCTK, GNAI2, GNAT1, GNB2, GNB4, GNGT2, GNL3, GPC2, GPN1, GRM2, HDDC3, HEMK1, HEXIM2, HIC1, HIGD1B, HIRIP3, HNRNPM, HOXB2, HP, HPR, HSD17B6, HSD3B7, HYAL1, HYAL2, HYAL3, IFRD2, INHBE, INKA1, INO80E, IQCF1, IQCF2, IQCF3, IQCF5, IST1, ITGAL, ITIH1, ITIH3, ITIH4, KANK3, KCTD13, KHK, KIF22, KMT5A, KPNA2, KRTCAP3, LAMTOR4, LDLRAP1, LHCGR, LRBA, LRCH4, LRP1, MAB21L2, MACO1, MAN2A2, MANF, MAP2K7, MAPK3, MAPKAPK3, MARCHF2, MARVELD3, MAZ, MFN1, MMP9, MOGAT2, MOSPD3, MPHOSPH9, MPV17L, MRPL33, MRPL47, MST1R, MTFR1L, MTRFR, MUSTN1, MVP, MYL11, MYO1F, NAB2, NACA, NAT16, NCOA5, NCOR2, NDE1, NDUFA7, NDUFB5, NEK4, NEMP1, NEURL2, NFATC2IP, NICN1, NISCH, NMT1, NOMO1, NPIPA1, NPIPA5, NPIPB11, NPRL2, NR3C2, NRBP1, NT5DC2, NUPR1, NXPH3, NXPH4, NYAP1, OGFOD2, PAGR1, PBRM1, PCIF1, PCOLCE, PEX5L, PHF7, PHKG2, PHLPP2, PHOSPHO1, PIK3CA, PILRA, PILRB, PIP4K2C, PLCL2, PLK2, PLTP, PMFBP1, POC1A, POP7, PPM1G, PPM1M, PPP1R35, PPP4C, PRAM1, PRIM1, PRR14, PRRT2, PVRIG, PYM1, QPRT, RAB11B, RAD54L2, RASSF1, RBM15B, RBM6, RCCD1, RCOR1, RFLNA, RFT1, RHCE, RHD, RNF40, RPA1, RPL41, RPS28, RPS3A, RRN3, RSRP1, RTN4RL1, SELENON, SEMA3G, SEPHS2, SEPTIN1, SERPINE1, SERPINF1, SERPINH1, SEZ6L2, SF3B3, SFMBT1, SGSM2, SHMT2, SLC12A5, SLC25A29, SLC25A47, SLC35C1, SLC39A5, SLC4A1AP, SLX1A, SMG6, SNX17, SOX5, SPACDR, SPATA25, SPCS1, SPN, SPNS1, SPOP, SRCAP, SRR, SRRM1, STAB1, STAC3, STAG3, STAT2, STAT6, STIMATE, STIMATE-MUSTN1, STON1-GTF2A1L, SULT1A3, SYF2, TAC3, TAF6, TAOK2, TBC1D10B, TBX6, TCTN2, TEX264, TFR2, TLCD3B, TMEM106B, TMEM115, TMEM219, TMEM50A, TNNC1, TNNC2, TP53RK, TPBGL, TRAF3, TRAPPC14, TRIM4, TRIP6, TSC22D4, TSPAN31, TSR1, TTC14, TUSC2, TWF2, UBA7, UBC, UBE2C, UFSP1, UQCC5, USP13, UVRAG, VSTM2A, WARS1, WDR25, WDR82, WNT11, XPO6, YPEL3, ZBTB39, ZC3H10, ZCWPW1, ZG16, ZKSCAN1, ZKSCAN5, ZMAT3, ZMYND10, ZNF19, ZNF23, ZNF3, ZNF414, ZNF48, ZNF629, ZNF639, ZNF646, ZNF652, ZNF664, ZNF668, ZNF688, ZNF689, ZNF768, ZNF771, ZNF785, ZNF821, ZSWIM1

Column: 12944_2025_2797_MOESM2_ESM.xlsx-Table_S25-Unnamed_8
Genes (355): ABHD14B, ACHE, ACP3, ADAMTS10, AGFG2, ALAS1, ALDOA, AMN, AMT, AP1G1, AP4M1, APEH, APOF, ARHGAP9, ARSG, ASPHD1, ATP2A1, ATP5F1B, ATP6V0A2, ATXN1L, ATXN2L, AZGP1, B4GALNT1, BABAM2, BAP1, BAZ2A, BCL7C, BEGAIN, BMERB1, BOLA2, BOLA2B, BPTF, C17orf58, C3orf18, CACNA2D2, CCDC92, CD2BP2, CD40, CDC42BPB, CDHR4, CDIPT, CENPW, CERS4, CFAP119, CISH, CMTR2, CNKSR1, CNPY4, COG4, COPS6, CORO1A, COXFA4L2, CPNE4, CPSF4, CRY2, CS, CTF1, CTSA, CTXN1, CYB561D2, DCAKD, DCC, DCLK2, DCTPP1, DGAT2, DGKA, DLK1, DNAH1, DNAH10, DNAJC13, DNTTIP1, DOC2A, DOCK3, DPH1, EIF2B1, EIF5, ELAVL1, ELMO2, EPHB4, ESYT1, FAM110D, FBRS, FBXL19, FES, FHIP1A, FIMP1, FNDC3A, FURIN, GAL3ST4, GAPT, GDPD3, GIGYF1, GLI1, GLT8D1, GLYCTK, GNAI2, GNAT1, GNB2, GNB4, GNGT2, GNL3, GPC2, GPN1, GRM2, HDDC3, HEMK1, HEXIM2, HIC1, HIGD1B, HIRIP3, HNRNPM, HOXB2, HP, HPR, HSD17B6, HSD3B7, HYAL1, HYAL2, HYAL3, IFRD2, INHBE, INKA1, INO80E, IQCF1, IQCF2, IQCF3, IQCF5, IST1, ITGAL, ITIH1, ITIH3, ITIH4, KANK3, KCTD13, KHK, KIF22, KMT5A, KPNA2, KRTCAP3, LAMTOR4, LDLRAP1, LHCGR, LRBA, LRCH4, LRP1, MAB21L2, MACO1, MAN2A2, MANF, MAP2K7, MAPK3, MAPKAPK3, MARCHF2, MARVELD3, MAZ, MFN1, MMP9, MOGAT2, MOSPD3, MPHOSPH9, MPV17L, MRPL33, MRPL47, MST1R, MTFR1L, MTRFR, MUSTN1, MVP, MYL11, MYO1F, NAB2, NACA, NAT16, NCOA5, NCOR2, NDE1, NDUFA7, NDUFB5, NEK4, NEMP1, NEURL2, NFATC2IP, NICN1, NISCH, NMT1, NOMO1, NPIPA1, NPIPA5, NPIPB11, NPRL2, NR3C2, NRBP1, NT5DC2, NUPR1, NXPH3, NXPH4, NYAP1, OGFOD2, PAGR1, PBRM1, PCIF1, PCOLCE, PEX5L, PHF7, PHKG2, PHLPP2, PHOSPHO1, PIK3CA, PILRA, PILRB, PIP4K2C, PLCL2, PLK2, PLTP, PMFBP1, POC1A, POP7, PPM1G, PPM1M, PPP1R35, PPP4C, PRAM1, PRIM1, PRR14, PRRT2, PVRIG, PYM1, QPRT, RAB11B, RAD54L2, RASSF1, RBM15B, RBM6, RCCD1, RCOR1, RFLNA, RFT1, RHCE, RHD, RNF40, RPA1, RPL41, RPS28, RPS3A, RRN3, RSRP1, RTN4RL1, SELENON, SEMA3G, SEPHS2, SEPTIN1, SERPINE1, SERPINF1, SERPINH1, SEZ6L2, SF3B3, SFMBT1, SGSM2, SHMT2, SLC12A5, SLC25A29, SLC25A47, SLC35C1, SLC39A5, SLC4A1AP, SLX1A, SMG6, SNX17, SOX5, SPACDR, SPATA25, SPCS1, SPN, SPNS1, SPOP, SRCAP, SRR, SRRM1, STAB1, STAC3, STAG3, STAT2, STAT6, STIMATE, STIMATE-MUSTN1, STON1-GTF2A1L, SULT1A3, SYF2, TAC3, TAF6, TAOK2, TBC1D10B, TBX6, TCTN2, TEX264, TFR2, TLCD3B, TMEM106B, TMEM115, TMEM219, TMEM50A, TNNC1, TNNC2, TP53RK, TPBGL, TRAF3, TRAPPC14, TRIM4, TRIP6, TSC22D4, TSPAN31, TSR1, TTC14, TUSC2, TWF2, UBA7, UBC, UBE2C, UFSP1, UQCC5, USP13, UVRAG, VSTM2A, WARS1, WDR25, WDR82, WNT11, XPO6, YPEL3, ZBTB39, ZC3H10, ZCWPW1, ZG16, ZKSCAN1, ZKSCAN5, ZMAT3, ZMYND10, ZNF19, ZNF23, ZNF3, ZNF414, ZNF48, ZNF629, ZNF639, ZNF646, ZNF652, ZNF664, ZNF668, ZNF688, ZNF689, ZNF768, ZNF771, ZNF785, ZNF821, ZSWIM1
